Paper: PMC9977656
Gene lists read by software from the paper's tables and supplementary files (Rummagene). Names were converted to human gene symbols, whatever the organism studied; row order is not kept.

Column: CPR-56-e13371-s001.docx-0-Gene
Caption: Sall4, Prdm1, Dazl, AMH, Foxl2, Cyp19a1, Star, INSL3 and Cyp17a1 are listed in Table **S1**  FIGURE S1. The characterization of freshly isolated oogonial stem cells (OSCs). (A) The immunofluorescence staining for DDX4 and stage‐specific embryonic antigen‐1 (SSEA‐1) in freshly isolated cells. Chicken OSCs and primordial germ cells (PGCs) were purified by SSEA‐1 based magnetic‐assisted cell sorting. The dashed box in the overview is magnified in the insert. Scale bars = 20 μm. (B) Percentage of DDX4 and SSEA‐1 double‐positive cells in freshly isolated cells to show the purity of the OSCs or PGCs. Data are the mean ± SEM, n = 5, not significant by Student's t‐test. TABLE S1. Primers for qRT‐PCR  Click here for additional data file
Genes (17): NANOG, GAPDH, DMC1, STAR, PRDM1, FOXL2, DAZL, AMH, INSL3, DDX4, CYP17A1, POU5F1, SOX2, CYP19A1, SALL4, STRA8, SPO11
